Paper: PMC5875016
Source: Rummagene, which extracts columns of genes from supplementary tables. Genes are given as human symbols even where the study used another organism, and not in the table's order.

Column: 13072_2018_182_MOESM1_ESM.xlsx-Bisulfite_primers-Primers_for_bisulfite-converted_DNA; 13072_2018_182_MOESM1_ESM.xlsx-Genomic_primers-Genomic_regions_for_which_bisulfite_primers_were_designed
Caption: was carried out using the PyroMark PCR kit (Qiagen) with 2 μl bisulphite-converted DNA, **1**  Additional file 1: Table S1. Details of the primers used in this study
Genes (10): PCDHGC4 GABRQ UGT1A1 MAGEA12 PCDHGA2 OR10J5 LEP OR51E2 OR2AG1 UGT1A4

Column: 13072_2018_182_MOESM1_ESM.xlsx-qPCR_primers-RT-_q_PCR_primer_details
Caption: was carried out using the PyroMark PCR kit (Qiagen) with 2 μl bisulphite-converted DNA, **1**  Additional file 1: Table S1. Details of the primers used in this study
Genes (11): LEP DNMT3B MAGEC2 HOXC13 DNMT1 GHSR TSPY2 MAGEA12 MAGEA10 ACTB HPRT1

Column: 13072_2018_182_MOESM5_ESM.xlsx-Fig4D_common_hypometh_promoters-Unnamed_3
Caption: instead with sites in promoters showing reliable methylation loss compared to WT (FDR < 0.0**5**)  Additional file 5: Table S2. Details of the hypomethylated and hypermethylated genes from Figs. 3d and 5a, respectively
Genes (900): TMC6 VGF RAP1GAP2 IL12RB2 KRTAP10-7 MT4 TMEM92 SIT1 NT5C1B-RDH14 GFRA2 AFF3 BIK NXPH2 TF PAGE2 SCARA5 RASGRP1 CSMD2 SFTPD DEF8 SPIN3 CEACAM16 DNAH11 LCE3A ZNF728 NKX2-8 CAMP TMSB4Y DPRX NT5C1B OR9A2 ATAD3C GIP PAGE2B ISLR2 HYDIN CASD1 CNR1 ZC3H11B CCR7 SULT1C2 SIGLEC10 UPK3B RTN4RL2 CNMD SORCS3 NYX CCDC180 DTX1 IL24 THSD7B VWA5B1 CHPT1 RLBP1 NUPR1 KRT80 UGT2B11 IFNGR2 CLP1 TMC8 DBH CDCP2 OR10D3 WHRN ZNF808 PCDHGA3 MAS1 ETS2 CACNA2D2 PNMA5 USHBP1 CADPS FREM2 SYN3 EPHA5 FXYD2 NCALD MPZL3 VLDLR PROC SNX22 SLAMF1 FEZF1 CHRNA2 HOGA1 KNDC1 ARPP19 RPGRIP1 KRTAP5-5 NEFH ZNF141 GBX2 NLRP12 GALR1 RASSF10 SNCAIP STXBP3 APOB CR2 SRPRB SLC29A2 FAM131B ROM1 ASB14 PTPRN CELSR2 SFMBT1 TERB2 ZNF704 TAFA4 OR2T5 RSPO4 CCDC88B CACNA2D3 VIL1 CRISPLD1 LRRFIP2 OR1S2 SLC4A1 XKR4 MDGA2 FER1L5 MTFR1L NKAIN2 RGN FAM162B GRIN2A SPATA21 ZNF385D NCMAP ARMC5 PCSK1N NBL1 RIMKLA INPP5B GIPC3 NR2E1 RBP4 PTPRZ1 FFAR1 HS3ST2 SLC25A27 P2RY1 MYH7B FGFR3 TBATA OR10J5 GAL3ST3 ABCG8 PRX AOC3 GGCT RAB15 LCK SLC35A3 CATSPER4 BAIAP2L2 MMP11 CCDC125 TPSB2 JPH3 NEU4 MROH7 ANTXRL NPM2 GPLD1 TLX3 MFAP5 GALNTL6 ZNF563 TMEM140 PRLHR KCNQ1 TNFRSF10C GUCY1A1 KIF21A CCL25 CFAP157 CAPN3 ZNF560 ZNF471 C8orf74 LRRC38 PTPRT SH2B2 PODNL1 KLB LRP11 PI16 ADAM15 KRT12 TSSK1B ZNF724 CCDC178 RIC3 SLURP1 ARHGEF9 KIR3DL1 JPH1 LRRC4B PRAC2 PRDM16 DCLK1 ZDHHC22 TOM1L1 NRROS MPPED1 SAMD15 HNF4G FAM163B KLK7 TRIL RETN BMP3 SOWAHA BEGAIN TIGD7 MEST MYT1L KIAA1671 DSCAM GJA4 ARHGEF2 POM121L2 SLC6A18 ASGR1 FERD3L KLRG2 SNRPN USP29 GPM6B CDC42BPG SLFN14 COL4A4 LCN10 AIRE KCNAB2 CDO1 PTH1R RAB19 GSC ODF4 LRRC32 PRF1 ANO7 NEK7 SLC7A10 RIMS3 PEX5L ZNF718 TEKT5 GAB3 GALNT13 CNTNAP2 TLCD5 PRG4 ADAMTS18 AP1M2 ZKSCAN7 DHRS7B RIBC2 MAOA ADGRL3 KCNH7 KCNG2 ICAM4 HNF1A SRRM4 FAM47C CCDC141 OR10G9 SDR42E1 SARDH SYK OR56A1 FAM181A RNF212 KIAA1217 HHIP ICAM2 SHTN1 RNASE12 H3C3 ALDH3A1 CSHL1 CLEC4A LRRC72 TMEM221 RPRML ANO4 TMC3 ALPG CYP2W1 LGALS8 CDH20 NXNL1 SHROOM3 RXFP3 KCNK1 URAD CD200R1 SELENOI JAK3 KIR2DL4 LIMCH1 TAC3 VIT EVX2 PVRIG ARHGAP36 CHMP4C SCN3B TCF24 PYM1 RIPPLY2 RIMS4 ZNF581 CALHM3 TSPY8 SHROOM2 PLIN4 BEST4 GRIP2 SLC2A11 UROC1 SESTD1 ZNF418 ZNF573 NAA11 FNDC9 CATIP VGLL2 KCNK13 ZNF454 ANKRD65 TMCC3 CCIN ANK1 TMEM150C TMEM200A ZBTB16 OR6Q1 GALNT16 TNFAIP8 PRSS38 SAA1 CCDC170 FA2H OR2F1 RBM46 SLC25A41 ASB9 PP2D1 RHBDF2 SLC34A3 CHCHD10 CCDC158 ST8SIA4 GASK1A CNTNAP5 B4GALT6 FAM3B KCND1 CYS1 TOP1MT ADAM30 PRICKLE3 PCDHAC2 TTC22 CC2D2A APOL5 SBK1 RHOQ SPATA18 TNFSF13 COLQ TNFSF14 FABP5 KIR3DL3 HLF ERBB4 CIMAP3 SOX11 GPHB5 BARHL2 MAMDC2 DGKK ABCA4 TNNT2 NUDT10 CYP39A1 SLC16A8 DCAF12L1 ILDR1 ANKRD30A OLR1 SYNDIG1L TBC1D5 OR51E2 DUSP9 GDF2 ST6GAL2 IL19 TMEM108 C11orf21 AVPR1B NDP CAPN11 NSUN7 CYP2C8 SPDEF ADGRF4 TMEM181 SLITRK6 SNAI1 ENPP5 MRPS5 CRB3 EVPL EPN3 DDX31 SCUBE2 ZNF875 SPACA1 BARX1 RIN2 FLRT1 WBP2NL CPNE7 SAFB2 SLIT2 HTR5A PLCH2 OR2AG1 CHRNB1 OR10A5 TTC39A SIGLEC8 NRN1 ZNF793 TJP1 PROKR2 FGF1 SIGIRR NUAK1 ZFP3 PSMA8 SIGLEC14 DOC2A FAM90A14 APOC3 FUT9 GRIK1 ZNF77 BMP8B TBX20 MPPED2 EPS8L1 CACNA1B PROM1 MYCN TAS2R7 TIGAR SIGLEC16 TGM5 FGF10 GPR156 GRK1 RCAN2 SNAP47 CHST13 TIRAP TP53TG3D APCS DOK5 PDLIM2 MAGEC2 APOD FCN3 MAGEB10 TFF3 PRDM9 ZNF311 MOCOS TNFRSF8 NR1I3 ACACB EBNA1BP2 UGT2A3 TNFRSF19 ZNF667 ESYT3 SYTL1 FAM47E-STBD1 SYT10 EGFLAM TAAR8 LOXHD1 RTN4RL1 CDX4 DUSP22 ADAMTS19 NLRC3 ABHD1 PIK3R5 MLYCD TESK2 KRT37 ASPA NPAS4 RPL3 DOC2B GSG1L MCTP2 SPP1 HAPLN4 CD74 PLA2G1B MAP6D1 ERICH6B EMX1 EXOC3L4 DUSP29 SLC25A4 LRFN2 ACVRL1 EPB41L1 SNTG2 ZSCAN5A MRPL14 ARMC12 LDLRAD1 ANGPTL6 MAF ZNRF4 RHOU TP53AIP1 PRKAG3 TEKT1 ADRA2C KIF2B C3orf70 KLHL34 TNP2 CFAP46 CHAT LGALS7 IL31 ESCO2 HAND1 LEP PTTG2 GCNT4 CEND1 RASAL3 AIF1L HS6ST3 GAS7 NCR3LG1 GLT1D1 PREX2 KCNK12 GAD1 EDN3 SPINK1 MFAP4 ELAVL4 CRYGN KIR2DS4 CCR8 ARMC3 TG COL4A3 FBP1 GPR32 KANSL3 CST1 FGL2 GABRB2 PAH KCNIP4 SLC35B1 FXYD3 BARHL1 TFEB NPY B3GAT1 NMUR1 CCDC185 PIGX SLC30A2 ZG16B PPP1R2C CAMK2G BEX5 GJB6 MRS2 ADD2 GH1 GPR88 LRRC3B NINJ2 ZNF665 STAT6 IGFBPL1 VSIR SBK2 DCST1 APOBEC3H SPMIP8 CAPN12 SIGLEC12 SERTM1 SAXO1 GALP VPS37B PADI2 A2ML1 PI4K2A TAC1 SMC1B ARAP2 NGEF MOB3B DENND3 OR8G5 SIGLEC5 NCR2 NWD1 IFNL2 HNF1B TMEM74 ZNF415 GABBR2 ZSCAN5B DLK2 TEX13B SATB1 SFMBT2 KCTD8 SLC11A1 PTPN20 RARG IKZF1 KCNA5 CALML5 INSL6 ZNF540 GREB1L OR51E1 TPSAB1 ZBTB5 FREM3 UCN2 SOX1 PDE10A LCN1 CHRM3 SYT6 ALDH2 APBB1IP CETN1 LRRC74A VWA5B2 ZNF865 MYOC PDPN FMO3 MAGEC1 CAPN9 ATCAY KRTAP6-1 ACY3 TMEM215 PLD5 MAGEL2 CST3 GGT6 WFDC10A TC2N UNC5C MAST4 PRDM11 GOT1L1 MAPK12 ZAR1 OR51G1 OLIG1 SOX5 SLC38A7 RIPPLY3 NRDE2 EBF2 GCH1 DCHS2 MEGF6 CLSTN2 TMPRSS3 SNX32 CD34 MTA3 SCAND3 KIAA0040 PVALEF APOL4 NTRK3 TDRD10 HPCA CA8 ZNF710 GATA5 TACC1 SERPINB12 ZNF491 SERPINC1 CAMSAP3 GFRA3 SLCO6A1 PAQR8 TAS2R42 OR9Q2 GDAP1 EDARADD TEX44 EPHA2 CHL1 CIROZ ADAMTSL3 DUSP26 PLET1 AMBN ELOVL7 C2orf66 INSYN2A AIFM3 SPANXN5 SPMAP2 SF3B2 PTPRH REDIC1 UGT8 ERC2 FZD10 GUCY1A2 CHRNA5 ATP6AP1 ARC C1QTNF7 OR6T1 MYO3A DRC11 PRTN3 CCDC152 PRRG4 TIPE3 SLC2A8 C1orf94 ALX1 HLA-DPB1 OAS2 QRFPR HSD17B13 MXRA5 WSCD2 NKX1-2 TPBGL EIF5AL1 GJD3 KCNJ1 ARHGAP8 CBX8 S100A12 MLN PDE6B CFAP74 LRAT CTLA4 SEPTIN4 C1orf87 QNG1 SHE ISL1 MCF2L2 WFDC5 NPVF TET2 SASH3 CSF3 ELN CLPSL2 CRISP2 CLDN2 MAB21L4 MRPS2 TAS2R60 FAAH PRDM14 ASXL3 OPN1LW STMN3 STX17 NEFL CYP17A1 AFF2 SLIT3 TUBA3C RNF125 PRR23C DMBX1 DPEP2 PTF1A GPR158 FAM135B TMEM40 TNFAIP2 GABRG3 ZSCAN18 NKX1-1 EHD1 GABRA5 CAPSL TGFBRAP1 TSPAN7 RPS6KL1 FOXG1 H2BC3 PRIMA1 GRIK3 FADD C1QB PPA1 ANO1 SLCO4C1 PHYHIPL CDH11 FREY1 LMNTD1 SNAP91 SLC30A10 TNFRSF13C LARGE2 AMPH CD8B SLC18A3 ARHGEF3 TMEM229A ZNF571 CCR3 TMEM255A DENND1C DUSP2 DPP6 FBXO41 COLEC11 ZNF385B SLC17A6 KIF16B CRYBA4 ASB2 KRT33A LRRC7 TSPAN16 SLC6A8 C5orf58 NPTN SPATA46 SNAI3 SEMA4C PRR5-ARHGAP8 CT83 CPN2 NAT16 KCNMB3 TMEM37 HPSE2 OR5M8 CADM2 CCNP A1CF SPSB4 CFAP95 PCDHGA10 SLC17A3 ATP1B4 ESRRG SH3BGRL2 EPHA8 KCNK9 FCN2 PAPOLB TRMT9B BEND5 GPR25 PABPC5 MAPK14 UCP1 ASZ1 ARSH GIMAP5 ABCG5

Column: 13072_2018_182_MOESM5_ESM.xlsx-Fig6A_common_hypermeth_prom-Unnamed_3
Genes (158): ZNF565 POLR2F ETNPPL DCN ZER1 GABRE ANXA1 PTPRM PRELID3B OR51B5 PRICKLE1 HIGD1B SPTSSB PLEKHG1 PITX3 SH3BP5 PLA2G6 PDK3 ESRP1 PGAP1 ZNF214 RSAD2 PLD4 SCN3A MINDY4 PSEN2 VSNL1 STK25 FGF16 FNBP1L DYTN SH2D3A LRRC34 FARP1 SYPL2 GPA33 GABRQ CENPVL2 TMC5 SMIM20 SLITRK1 DDIT4L TMOD1 HSD11B2 CDHR2 B4GALNT2 CCDC62 WDR83OS UGT1A6 NEURL1 NR3C2 SPINK6 BOC PIM2 CELSR1 MAP3K15 CYSLTR2 TUBB8 OR2B6 SLC6A20 PALM2AKAP2 CD101 GARIN6 TESPA1 NUDT4 SUV39H1 FOXR2 GZMM DYDC1 DMGDH MYBPC1 SLAIN1 PROB1 KLHL21 GALT TMEM121B BAALC CLK3 CFAP276 ZFP37 SYCP1 MSI1 RETREG1 AXIN2 UGT1A9 ITLN1 PDE9A PXT1 PROM2 GPR151 EBP OLA1 GADD45G KLF4 LPAR3 PRR15 RNF223 SP6 GPR19 UGT1A10 OR2B2 MSMP KCTD20 SYT1 ZBTB7C NR0B1 UBQLN1 MARVELD2 NCCRP1 GJB3 CTSV CTHRC1 DEAF1 GABRA3 TBC1D30 MT1HL1 SHISAL1 PSMD8 IL13 LIPE PHETA2 TRIM47 ZNF239 CENPVL1 CLYBL KBTBD11 ASIC4 PCYOX1 MYLK3 PPFIA1 JAKMIP1 WBP2 PARD6A UBXN11 DLEC1 C5orf63 RNF112 SOBP PAIP1 FOXB1 PZP HAPLN2 TLX2 NEU2 NLRP14 HTR1F RTN2 NHLRC1 PRR18 PTGS2 SLC34A2 SLC35G6 CDK5R2 UGT1A3 MRPL35 APOL3 CD33 JMY

Column: 13072_2018_182_MOESM6_ESM.xlsx-FIG_8C_common_70_genes-Unnamed_0
Caption: indicating a greater tendency to derepression. Relatively small numbers of genes were affected (Fig. **6**)  Additional file 6: Table S3. Details of the genes showing transcriptional changes in KD cell lines from Fig. 6c
Genes (64): NTM GAGE12F MRPL36 JAM2 GIMAP2 IFT25 GAPDH PIR CSAG2 SOHLH2 LMNA PLP1 HYI AP1S2 ALDH1B1 LYPD1 PTX3 DIPK2A FAM133A MAGEA10 FSTL5 GAGE12B NMB ZFAND2A GAD1 DBI TPK1 NTF3 CSAG1 GTSF1 RHBDF2 NFIA CPE GAGE2B GAGE4 EXD2 PCLAF RNF115 DAZ4 GAGE5 GAGE12C MAGEC2 GPD1L GAGE12I CSAG3 MAGEA6 FST ADGRF5 GAGE12J ALDH5A1 MAGEC1 OSR1 EHD1 MAGEA12 TOX2 MAGEA3 CES1 IRAK3 PRSS3 PTGS2 ZPLD1 CDH11 HES4 KCNK2

Column: 13072_2018_182_MOESM6_ESM.xlsx-FIG_8C_d8d10_shared_genes-Unnamed_0
Genes (694): POC1A GAGE12I COPZ2 MCAT SLC2A4RG JAM2 STAT2 PHYH CCDC92 MAGEA3 NMT2 AEBP1 FAM20C ICAM2 CSAG2 CAMK2D LAGE3 CD99L2 MRPL20 MGMT SLC35F2 PLAT NLGN1 EIF3L MFSD1 ACSS2 RHOC MRPL52 GART MED31 FAM133A UQCR10 TRABD TJP2 EGFLAM PPARG DMAC2 ALDH5A1 SCNN1D CD99 TIPE1 HIGD1A QPRT SSU72 ADM CUEDC1 NEO1 RBMS2 PIR HECW2 CTNNBIP1 PDGFRA NID2 MAGEA10 PIM3 ATP6V1E1 PKDCC ZCCHC24 CD320 PAGE1 ENDOG RPS6KA2 SOCS1 PPP4R1 ZDHHC14 MRGPRF TRPM4 FST BAD HCLS1 DESI1 CAVIN3 SLC36A4 EXD2 TROAP TPMT DNMT1 NBPF20 STK17B NOP16 YDJC SMARCB1 ZMAT3 TSKU TUBG2 ST13 FCGRT RNASEH2A MCOLN2 SELENON RAB11FIP1 IRAK3 IFIT1 CES1 CHAF1B FARP1 BCAS4 SSPN NUDT18 SMARCC1 PDXP DDT TRNP1 SOCS2 GAPDH TMEM71 HLTF MAGEA12 LYPD1 PSRC1 PTX3 CLIP3 ACSL5 REPIN1 FBXO32 NTM FGFRL1 VPS29 NRBP2 GPD1L TOP6BL GYG2 DENND2A EXOSC5 MRPL36 TINF2 ADORA1 SPRY1 VAMP4 ANXA11 TBL1X SCO2 SLC25A26 TCFL5 RRP12 TMBIM4 DHX33 PYROXD2 FOXRED2 BLVRA IGFBP4 SLC25A23 PES1 ADARB1 LPCAT2 ESYT2 ZNF74 CCNI CEP55 ADGRF5 GAGE12J ZBTB46 RNF135 ZFP36L2 BTBD2 MAOA BCHE MTFP1 CDK19 CCM2 RPL36A TESK1 FOXJ2 ECM1 FAM241B C10orf67 PRSS3 TICAM2 DDIT4L ZP3 SHROOM2 WSB1 TPK1 COQ9 SOHLH2 ARHGAP22 OSR1 FBXW4 KEAP1 TMEM230 CDKN3 ADSL TXNRD2 FAM111A LGMN BTBD6 IFI6 PLP1 NUCKS1 RLIG1 AP1S2 PHF5A ANXA6 DAAM1 MRPS30 ID2 SPC24 PHGDH GTPBP6 DENND11 RGS10 ASF1A NICN1 AAMDC TMSB15A PIBF1 RAMP1 SH3RF2 PUM3 HEBP1 ZFY GPX8 RHBDF2 FAT1 LIPT1 CEMIP RGCC ALDH1A3 CBX6 RPL6 ACOT7 MUC1 SHTN1 PLPP3 ITPR1 RHBDF1 SNRPN RECK SLIRP HECTD3 CAPN5 TPST2 THOC5 TRMT10B LEF1 MRPS33 XRCC6 CD63 CA12 SH3GLB1 TSC22D1 ZNF69 DLX1 PDE5A DBI FLNC ST3GAL3 RANBP1 GRK5 GPSM1 GAS6 HAUS4 NMB RPS27L CXCL8 TCF21 GRWD1 NSG1 CSNK1E FEM1A NEIL3 SEC61A1 ARSJ TOX2 ABHD15 PITPNM1 DRAP1 ZYG11B PSG6 ABCB9 UBE3C MRPL40 FLOT1 SRRD RPS6KA5 IGFBP5 SUMO3 LOXL1 COL6A2 HES4 PCLAF PTP4A2 CLPTM1L KCNK2 AGAP3 GPR37 PRPF4 ADD3 CACNB3 SFRP1 PPP1R3F TST LPAR1 PUS3 KBTBD8 CHLSN SCG2 LAMB2 MTSS1 C22orf39 IRS2 HES6 FAM241A SLC9D1 ALPK2 GAGE4 PDGFRB SNURF LMNA C3orf52 DCAF7 RADX SRSF7 AP1B1 ABLIM1 DCN SLC66A3 TBK1 SAMM50 GCSAML IL1RAPL1 TGFBR3 MAGEC1 GAGE12F ZNF212 ARMCX6 AHNAK COQ8A GAGE12C RER1 ZBED1 CD248 CSAG3 BID IGFBP6 EFEMP2 LARP6 MICOS13 MAGEA2 ATP9A PSMC4 GIMAP2 SUSD1 TNFRSF19 S100A10 EXOSC3 FSTL5 DNAAF2 LLPH SPOCK1 RTCB DRG1 LYAR MIEF1 MAX SRBD1 PAMR1 SVEP1 DAG1 RCN3 OSTF1 ZNF783 TOMM22 UQCRHL XAGE2 SCD CDKN2D TCEA2 LACTB PARVA NMRK1 POLR2F AKAP17A MXRA7 HSD17B2 ASCC2 ERAP2 PPAT RRBP1 ZNF22 RPF2 GAD1 SPATA7 DCTN3 MCRIP2 NCKAP5 TENT5B CFAP298 S100A4 DGKQ CHCHD10 CNOT1 HGF PCLO TRIM32 CHORDC1 LOXL3 TMEM44 CDK5 ACER3 FOXF1 SEC23IP CXADR CLCF1 POGLUT3 RPL32 PAOX KARS1 CHST14 HLA-E MAMLD1 ZNF266 HSPD1 VGF EMD NIFK MVP SBF1 UROS SEL1L3 MT1X GTF2IRD2B PTPN22 MSRB2 RAD51C CARHSP1 AKT1 VAMP5 DDX49 LARS1 S100A3 TTLL12 PCSK9 NGDN TSC22D3 ADD1 TIPARP LLGL1 NUDT5 TMEM160 SLC25A28 MYLK PGRMC1 ATIC CSRP2 SERPINB6 DIPK2A CD9 TMEM217 NECTIN3 SLC44A2 NFIA S100A6 TNFSF4 CDH11 SCCPDH FLNB NTF3 HOXB5 NUSAP1 FADD STX2 EFEMP1 SKA2 HOXB6 RNF115 TCEA3 MRPL35 B3GALT6 HSPB6 CEP112 SNAPC1 SLIT2 FTSJ1 EIF3J PDE6D SWAP70 PRRX2 IFI27L1 FAM89A MASP1 GLT8D2 ALDH1B1 SINHCAF CTBS HBD UBB PROS1 MAGEA4 INF2 KAZALD1 NRGN KRCC1 SCARA3 SUMF1 DTNA ATP6V0E2 TCEAL9 CKB ZFP90 TK1 IRS1 RPS19BP1 DENND3 DYNLRB1 ASB9 OPN3 PRKD1 PPP2R3B CAVIN1 ZPR1 MSRB1 TSHZ3 DAZ4 PTN PDCD2 MOCS1 TRMT13 ALDH3A2 HYI GMPR2 PROCR PTGS2 ADAP1 ZNF45 GUSB YAE1 SYNM PLS1 P4HB EVI2A EVA1B KLF9 DIMT1 FSTL1 PRICKLE4 HMGXB4 TCEAL3 GAGE2B VAMP7 ATP1A1 TFPI SLC2A8 CZIB SLC25A6 PECR GTSF1 EHD1 CLINT1 SLC67A1 UCP2 EEF1A2 GAGE12B ZFAND2A CPE EIF3D BCL2L13 CPQ PPM1M RAC2 TUBB2B ARNT2 TUBA4A TRIM8 ADCK2 TANC1 ZNF365 ILK SAMD14 IFT25 DDHD2 PISD GAGE5 L3MBTL2 DDX18 SNU13 DENND10 SIRPA POLR3GL IAH1 MAGEA6 HAGH CAPN1 PCDH18 CENPB DNAJB6 CISD1 LIMS2 HACL1 ANGPT1 NAA11 SAP30L ST6GALNAC5 CDC40 MMP2 PACSIN2 BPHL SHQ1 EIF3F LPCAT3 TEAD3 EIF3K UQCRH OSBPL5 LAPTM4B RTL8C BAMBI LRRC58 CDC42EP5 MGP SLC25A17 GALT TFIP11 MAGEA1 TMUB1 TNS1 SCYL1 ARHGDIB RPL13 KLF11 MIF MRPL50 OLFML2A DBNDD1 COL6A1 SLC27A3 MAGEC2 TSPAN4 TENT5C INTS13 MAP6D1 TNFRSF11B GAL3ST4 NLGN2 RBM23 DCHS1 PIMREG PDLIM1 SEMA3A GPATCH4 SLC35G1 CSPG4 PLEKHH3 CCZ1B NME1 CDH18 SLC14A1 PRXL2B TNFAIP6 SORBS3 TWSG1 SLC39A4 EYA1 GAR1 SLC25A42 PXDN RARRES2 SLC2A10 RPS4Y1 FBLN1 TRAPPC4 SMTN FHIP2A FASTK TBX2 WDR75 MPC2 PLEKHA7 PARVB NQO2 ATP2B4 AKR1B10 COMT MRPS17 ZPLD1 TMEM98 MXD3 WNT3 TDRD7 LRRN3 ATP5PF RPS4Y2 PLCXD1 GNL3L OXTR EBP HERC4 ABCE1 ANXA10 CSAG1 ACAD9 ABCF2 NPTX1 CAMK2N1
